Source: Rummagene, which extracts columns of genes from supplementary tables. Genes are given as human symbols even where the study used another organism, and not in the table's order.

Genes (18): ANGPTL4, APLP2, ASNS, CCDC47, DDX19B, EIF4G1, HAX1, NDUFS8, PDK4, POLR2B, PPP2R2A, PSAP, SERPINE2, TIPARP, UBA2, WASHC5, ZFAND2B, ZYX
Column: 12944_2021_Article_1458.nxml--Gene_name
Caption: genes were downregulated in the OA treatment group compared with the control group (Fig. **3**)  Details on the top 20 upregulated and downregulated genes under oleic acid treatment as determined by RNA sequencing. The top 20 upregulated genes are listed, including, among others, ASNS-209, APLP2–202, and PSAP-201. The top 20 downregulated genes included, among others, APLP2–201, DDX27–206, and CARD10–203. All the genes were significantly differentially expressed (P < 0.05)APLP2DDX27CARD10JADE3APOL2POLR2AKIF14CD59KATNA1EIF4G1POLR2BATP5G2NOP2GPANK1SEC22CALPICTSAALDH3B1MEOX1SNX3

Genes (20): ALDH3B1, ALPI, APLP2, APOL2, ATP5MC2, CARD10, CD59, CTSA, DDX27, EIF4G1, GPANK1, JADE3, KATNA1, KIF14, MEOX1, NOP2, POLR2A, POLR2B, SEC22C, SNX3
Column: 12944_2021_Article_1458.nxml--Gene_name_1

Paper: PMC8059034
